Source: Rummagene, which extracts columns of genes from supplementary tables. Genes are given as human symbols even where the study used another organism, and not in the table's order.

Genes (7): FAM135B, ROBO2, MOCOS, ATP9A, KCNIP1, LRRC74B, LTBP1
Column: fnut-11-1425802.nxml-Table_4-End; fnut-11-1425802.nxml-Table_4-Strand

Paper: PMC11423778
